Source: Rummagene, which extracts columns of genes from supplementary tables. Genes are given as human symbols even where the study used another organism, and not in the table's order.

Genes (8): CD274, CD4, CD69, CD80, CD86, CD8A, NCAM1, PDCD1LG2
Column: ten.tea.2016.0189.nxml-Table-Antigen
Caption: with anti-human antibodies at 4°C for 30 min. The antibodies used are described in **Table 2**  Antibodies Used for Flow CytometryCD3CD4CD8CD25CD56CD69CD80CD86CD273CD274HLA-ABCHLA-DR, DP.DQFoxP3Isotype control

Paper: PMC5175426
